Paper: PMC3463621
Gene lists read by software from the paper's tables and supplementary files (Rummagene). Names were converted to human gene symbols, whatever the organism studied; row order is not kept.

Column: v1.xml-Table_4-Unnamed_1
Genes (14): BGN CHAD COL11A1 COL12A1 COL14A1 COL2A1 COL9A1 COMP EPYC FMOD HSPG2 MATN1 MATN3 THBS1

Column: v1.xml-Table_5-CommonAbbreviationb
Genes (15): ACTB ACTN4 ALDOA ANP32B ANXA1 ANXA2 ANXA5 CALR HSP90B1 HSPA5 LDHA PDIA3 PDIA4 PLOD1 TF

Column: v1.xml-Table_6-PROTEIN
Genes (14): COL11A1 COL11A2 COL2A1 COL5A1 COL9A1 COL9A2 COL9A3 COMP FMOD HAPLN1 HSPG2 MATN1 MATN3 PLOD1
